Paper: PMC11999880 (part 1 of 3)
Gene lists read by software from the paper's tables and supplementary files (Rummagene). Names were converted to human gene symbols, whatever the organism studied; row order is not kept.

Column: CAC2-45-433-s001.xlsx-Suppl_Table_S1-Supplementary_Table_S1_Differentially_expressed_genes_in_cluster_3_compared_to_cluster_1_2_FDR_0_05_log2FC_1; CAC2-45-433-s001.xlsx-Suppl_Table_S1-Unnamed_1
Genes (156): TH CGB5 FOXA1 POTEE PACRG DNAH2 ADAM23 C6orf58 CYP39A1 ANO5 TRIM49C CYP26A1 OPRM1 STOX2 PRSS23 IL12RB2 CALB1 WDR17 CEL TRIM64B DLK1 C1orf115 DNAAF1 AMTN CTAG1A CYB5A SYT8 FLRT2 CTAG1B KCNG3 NTS SLC7A2 CYP4F3 GATM SYTL5 NRTN TC2N INSC GRPR DPEP3 ORM1 CLDN7 LRP1B EPHX1 MANSC1 MACC1 SCNN1G AFF2 POU6F2 GLRA3 PEG3 NBPF4 CLEC2L MYO7B FBN3 TRIM64 ZBED2 OPN4 TEX15 LIX1 CACNA1B CACNA1E ARHGEF26 KIF1A RNF212B RHOD PHOSPHO1 ATRNL1 PANX3 COLEC10 SLC30A3 ACTL8 WNT1 SP7 CGN SHISA6 TTC9 WNK2 CT45A1 KRT3 SERPINE2 ATP8B1 DIPK1C PNMA5 CXCL14 GRM1 HSF2BP SLC8A3 RNF157 ATP13A5 FDCSP PAGE2 MOXD1 PNLDC1 TLL1 ZNF735 NPHS1 CYP4X1 SYCP2 CHAT CAPN14 PLAC1 EMILIN3 PCDHB11 PLPPR5 SLC26A9 SERTAD4 FUT3 TMPRSS2 PINLYP ADAMTS18 TTC6 P3H2 ALDH1A1 EYA2 TMC1 KRT27 IRS4 ELF3 BHMT CAV1 CES1 RND1 PCDHGA7 LEP RIMKLA RERG PLEK2 PAGE5 SH3BGRL2 SYN2 SUSD4 DHRS9 ARFGEF3 CCDC85A SLC22A10 PPM1E SCG2 PRR36 AQP6 RGS5 RBP7 ZG16B RPS6KA6 PRSS35 LURAP1L WFDC10B PAGE2B DLX6 KRT84 TRIM49 CALN1 H4C6 NEXMIF PODXL2 COL11A2

Column: CAC2-45-433-s001.xlsx-Suppl_Table_S2-Supplementary_Table_S2_Genes_associated_with_overall_survival_in_local_OSCC_cohort_P_0_05
Genes (2006): RPS7 SLC25A53 CCDC184 C4BPB PA2G4 RSPH4A BOP1 GCGR CT45A2 SLC25A22 LRRC59 GP5 TRIM50 SPATA4 AMPD1 NTMT1 CDCP1 TTYH1 ZBTB18 METTL26 PARM1 ANGPTL7 XKR6 LYG1 ANKRD53 MYO18B REEP1 NICOL1 TUBA3E SYTL4 PPP1R8 NENF HLA-DRB1 FGFBP2 ITIH1 ALDOA AGBL1 PRL TRAPPC5 CDCA5 WFIKKN2 PCDH9 HMGB2 SMIM33 ZFP3 GPR55 RPS19BP1 CACNG1 AKR1B1 PHB1 RGS13 CYTH3 C4A MRPL35 L1CAM NFE2L1 SMAD2 RABEP2 SLC25A17 ABCA7 RPLP2 C8orf76 ZNF540 CDK3 RPL18 MELK UGGT1 DRAP1 MYO5C OCIAD2 RNF26 TNFRSF8 HHATL CSNK1A1 FKBP3 PSMB2 FCER1A PROCA1 DCTN2 KHSRP SEZ6L GET3 UBAC1 CTRC MS4A2 ZDHHC16 PELO NUDCD3 OTOG PIK3C2B NTAQ1 MAK DGKE NDRG1 IGSF8 MPHOSPH8 MAGEA10 NAT10 SCN4A ZNF880 CYP4B1 H2BC7 CLIC5 DBNL ERH BCAP31 APELA CBX7 RNASEH2C PLPP7 ZFP30 GSDME TUBA1B ZCRB1 ZNF681 DLGAP1 TTPAL CLEC18A NDUFB6 CTAG1A SEC61G JPT2 ZNF727 TCOF1 MAP2K1 PRPF40B KCTD10 ARRDC5 DRC3 OCIAD1 GAPDH PLA2G2D ALG5 GJA5 WRAP53 DDX56 EIF3C MAP4K4 HCLS1 INHBC RFNG DNAJB6 CPE SPNS3 NSMCE3 PACSIN3 CACNG6 PDGFC EAPP DDIT4 RPL38 PALM ZNF66 ZNF879 GABRG1 EME1 GOLGA6L4 LMO1 PRKAG1 ST6GALNAC6 R3HDM4 RPL13 LOC122539214 PNPO ASTN1 ASB12 PYROXD1 MYG1 TFDP1 SCN5A MRPL22 SEPTIN9 CDC14A CENPB RABGGTB CCNQ PRKDC ALKBH3 ZNF383 STRN4 HLA-DQB2 DCBLD1 SPRN CNTNAP1 CELF1 CT45A6 RWDD2B ST6GALNAC1 TMEM192 ZNF726 AFF3 TMA7B COL6A6 SEPTIN1 NUP205 CYP2C18 AURKAIP1 H2AC15 WNK3 RFC3 ZFAT POGLUT2 CRYZ CTNNA3 ST6GAL1 SERPINI2 CEACAM16 FAM184A CCDC191 CMTM7 PGAM2 PBXIP1 TMEM128 INTS13 ENO1 PSMA7 TONSL RPS2 ZNF347 SGMS2 USP42 ATP1B1 HAND2 NEUROG1 MT1X KRTCAP2 VIPR2 RPL9 SLC37A4 CGB1 RCC1L RPSA SSTR1 RHOC ASB11 PTBP1 TPI1 TCF4 PTGER3 PNPLA7 ZNF69 RAP2B PSMA1 LARP6 TWIST1 SGSM3 ZNF506 SLC8B1 AGA ZNF439 SERTAD2 DESI1 BIRC3 PYHIN1 RSBN1 TESMIN NGLY1 ATP13A4 ZNF675 CRTC1 STC1 DCAF12 CLCN5 PCARE KCNH7 BLVRA BZW2 RCC1 LETM1 MFAP1 KCNQ5 OBSCN HNRNPA2B1 YBEY RPL22L1 CFAP46 XTBD1 PPP1R12B JMJD6 IL22RA2 MCRS1 YWHAG AARS1 COPZ1 CCDC195 CCDC88B VIT FOXP3 ZNF709 TAX1BP1 BCL7B NME7 ZNF738 RNF126 ZNF596 SLC14A2 ZNF282 MAD2L1 TMEM134 ZNF790 VPS25 ASAP2 ADAT2 ZMYND11 GJA3 ZSCAN12 DNAAF6 SPNS2 HSPA9 SHARPIN VIRMA WEE1 SMYD2 RGN AZIN1 ERMAP AADACL2 ACAP1 HORMAD2 HOXC4 POMP ZAP70 ACSBG1 SKIDA1 KCNQ2 PHC2 C4B CHST7 ZNF75D DNAAF9 TSSC4 RRP1B DCTN4 DKC1 PNP POLR2E UBE2E1 LORICRIN SH3RF1 CFD NUP58 MASP1 CEBPB ATP6V1F ATF4 MRPL11 CGB8 RSPH6A LTC4S INMT HOXA11 NHERF4 SBK3 ERFL STRBP CDO1 NUP210L RBM12 SGCA RFESD CCNI CD5 F10 C4orf46 HYOU1 MAN1B1 NR2F2 STAMBP STYXL1 IFRD2 CFAP97 MYPN TMED4 UNC13A JAM2 RPL32 ZDHHC11 COL19A1 GRAMD1A HPS6 RRAGB RPL37 CDH26 VPS51 PTX3 FUT6 LGI4 YIF1A PSMC3 TYW2 SNRPD2 ZNF408 PENK TMEM63A CLCA2 ARL5C NUP98 ZNF493 COPS6 MAGEA4 ATXN7L3B C1QTNF7 MYDGF SEMA4B SMIM10 MATN2 URB1 BANF1 SYNGR3 IER3 GANAB LRRC45 TANC2 ARG1 TXN2 IKZF2 LAMC3 SCN7A IRX1 PRADC1 TSHR PAFAH1B2 ATAD2 ZNF132 IBA57 KCNJ11 ZNF569 MYO3A KLHL8 ATP5F1E PRSS54 GRINA NME1 TGFBI INAVA HPF1 CERS5 PSMD13 TOMM40 CREB3 VCX2 TAMM41 STPG2 ATAD3B STUB1 DPAGT1 C5orf15 RGS17 PLEKHB2 KLHDC10 CCDC9 DECR1 TMC8 SIK1 P2RY10 FGF18 CCNO TMSB10 ATXN10 ATP1A4 CADPS LOC124901872 NDUFA2 HTATIP2 DONSON MEIOSIN TBC1D3C UQCR11 CNNM1 IMPDH1 ZNF557 ZNF443 TRNT1 IL17RC SCD DCX RPL19 OR2T8 MSANTD3 TRIM72 EIF3F CSDC2 ASIC3 TACO1 KCNAB1 SCAMP4 SLC49A3 PFKL PPP3CA POU4F1 GFRA3 EIF5 MLYCD RAC1 HBM TBC1D16 TRAPPC11 LRFN4 PPP1R14A RNF103-CHMP3 FGF13 NEUROG3 AADAC GSDMD TMED9 SF1 PFKFB4 GRHPR BLK BEAN1 ATOH8 SLC44A3 GLB1L3 LRRC34 LRCH4 RNH1 SAMD10 UBTD1 HMCN2 PYCR3 RPS10 HMGN1 KDM2A LONP1 ARMCX4 TNFRSF18 CAND2 EIF3K FCRL1 CLEC17A UQCRQ GOLT1B IMMT ASB14 TPO XIRP2 NABP2 ZNF534 NTRK1 MEIS2 RPL26L1 APLN LRRC37A SAMM50 NFKBID CYP1A2 ITGA8 RPS5 ANKRD63 NPLOC4 RPTOR RAD51C PRKD3 DCTN1 HMGXB3 SLX9 NDUFB11 SIGLEC6 FANCA DRGX MRPL30 DKK2 LAIR2 MTSS1 PGPEP1L BMP15 EIF3H NDUFS7 WDR91 IRF4 TMSB15C KCNS1 SLC9C2 PGLYRP2 ZNF254 EIF2AK4 MYB KCTD7 DBNDD2 ZNF99 UBE2B TRAF4 PDE6B PJA1 COL9A1 DEMA1 ANAPC11 SLC38A11 FAM110D YWHAQ SLCO1C1 TRIM54 GPANK1 PTCH2 ATAD2B SNN RRM2 SOX9 ARHGAP11A SGTA GLCE SH3PXD2B TPST1 CCNP CATSPERG TAS1R1 KLHL31 UBXN1 PTH2R TBL1Y ITPRIP IRS1 CLEC10A BEND6 ACKR1 ZNF792 EIF5A KRABD5 NAAA BATF GPR63 CPLX1 SRL ZNF486 ANP32B HSPA6 RTF2 LOC102724428 ZNF846 IFNK MCTS1 CENPU ZNF831 CPA1 ADGRB3 CENPH ZFP28 POLR3H PCDHA8 TXNRD3 NCAPG2 S100Z TIMP3 ZFP41 MYL4 DGAT2 TRIM62 ATP6V0B MYF5 MIEF1 CRBN PBX4 METTL17 PTGDR2 GATA5 TCP11L1 AWAT1 ASPNAT MMP15 GATA4 BCL2L15 IMMP1L GJA1 SHCBP1 POLDIP3 IGFLR1 UPK1B GRPEL1 RANGAP1 POLR1E APRT CLMN ABCA9 KCNJ2 DUSP1 LDB3 BAIAP3 INSRR SPECC1 KCNA7 HSPB6 EIF3B LEFTY2 TGFBR3 CTC1 CHAF1A MTFP1 GLYR1 ZNF101 KCNJ15 CSTPP1 ZNF736 S100A1 ICA1L KLHL34 AHRR SRD5A3 CPAMD8 GARS1 MYBPC2 NFATC1 C1QTNF12 MND1 MRPL13 MRPL23 POLR2B TMED7-TICAM2 BHLHE40 ZNF606 NUDT1 HGS OMG CHCHD3 CCL24 DDX54 SLAIN1 DCTD NAF1 MAPK1IP1L SLC25A29 TAF10 RBP5 EBAG9 ZNF593 FOXC2 MYOZ1 HOXA5 RRP1 PTCH1 TKT ADAM17 FBXO8 TMTC4 SLC35B1 DGUOK ETS2 NOP56 PRAP1 TSGA10IP TRABD2B NUP210 NMT1 IDH3B PLAAT3 LIPT2 SIGIRR CA3 ANKRD34A DGAT1 FHL2 RPS14 PRR4 MRPS7 PCBP2 ZNF615 GTPBP1 FOXI2 PXT1 HAX1 GPAA1 KLC2 ARFGAP2 PLEC ZNF565 RPA3 APOLD1 EIF4A3 DCST1 BCO1 VAMP1 RPS9 KLHL30 POLR1D RHEB KRT71 LMX1B PRR32 NLE1 SRSF1 HNRNPAB OS9 ZNF558 SLC16A4 ADO FKBP14 NDUFV3 TUBGCP2 SLC1A7 CFAP221 FAF2 RBFOX1 ZNF83 TEF RNF139 SNRPB ERVV-2 ZNF43 CBLN1 RNF40 EIF1B AGFG2 ZNF525 LOC124904411 CHPF2 RADX GNAT3 MRPL12 MARCKS LZTFL1 RPEL1 ETF1 KIAA1191 XRCC3 ERVV-1 S1PR3 CD79A B4GAT1 ATP5MJ ZFP2 BACE1 PRIM2 ZFP69 EPC2 RIN1 ZNF160 EPC1 PMP2 BAD DMP1 NR3C1 HIF3A WDR45B PMEPA1 GARRE1 FIBP GNPTG HSPB7 ZNF33A GAR1 LONRF2 NSUN6 ABRA CHP1 LRRN4CL MUC13 C1orf52 CARMIL2 STAM NDUFB10 RRP36 H2BC13 ZNF589 GALE HYCC1 RARS1 RASGEF1C RPL4 IGFL2 TEX15 DYNLL2 UBXN6 TCERG1 RBM27 LDHB PPP4R4 UBE2L5 SCLY NLRP7 CDC6 COASY ZNF429 DHODH SOX21 NOC4L ZNF610 CHAF1B RBM22 LECT2 PET100 EEF2 MSH4 PHPT1 PPP1CA CCNE2 MYH4 ANKUB1 PIGM H2AC14 FLG2 PIP4P2 PDIA4 TMEM243 KCTD13 FGGY OAZ1 CD276 RNF216 DDX23 ABCF2 CDHR2 LGALS4 REV3L NRXN3 SEPTIN14 SAMD8 PYGL HS6ST2 H2AC8 INTS9 CFAP418 NLRC3 ZNF737 SSH3 DCAF10 PGK1 GZF1 ST6GALNAC4 SLC9B1 FASTKD4 GPR108 ZNRF2 INHBA POMZP3 ENTREP1 TMEM210 DAO GFER CAMK2N1 ABHD12B CRLF2 ATP6V1C1 RASAL3 NRL RPL24 PDE10A KLKB1 HLF RPS15 SLC25A51 HUS1 ZFP82 PPP2CA SUV39H1 ZDHHC4 ZNF420 TWIST2 BIN3 GADD45B ARL13A CCDC141 MEPE CCDC3 EGFR RHOF PPDPFL KCNH8 LDOC1 MZT1 DMD CHLSN ANKRD40 DUSP16 FOSL1 ARHGDIG AKIP1 CHRNB3 TULP2 IFNGR2 PALS2 P3H1 TPM3 MTHFD1 HSPB3 MRPS34 RPS19 GSPT2 ZNF527 AHI1 ZNF253 METTL2A NUBP2 PDE7B PARP15 TTC13 FHIP1B CT45A3 RABL6 GRM8 COQ8B BHLHE22 DCAF12L2 MPG UBQLN2 ZNF200 GFI1B CINP UPK3A MANBAL ZNF585A ACTC1 NECAP1 PRSS33 SPRY2 ZNF285 ZNF583 MAFG PIP5K1B SLC25A44 ATP23 MRPS33 PLEKHG1 PAICS CCT8 ATP2A3 CACUL1 OGDH EIF3G C2CD5 DTL TRA2A GAGE12E PTPN5 KNDC1 NOS1 ADM NOC2L EIF2AK1 SMPD3 TMOD4 HOXA1 EIF3E GOSR1 MRPL17 H2AC4 CTNND2 RPL27 THRSP RPS8 FOXL1 B3GALT1 EIF4EBP3 SELENOM OR51E1 KANK4 H4C15 CELF3 SOX18 PRKCQ GRIN1 RAPSN PTK2 POLD2 C1orf167 LCE2D IP6K3 FMC1 KDELR2 ARX ACD C12orf43 ZNF91 ZNF107 LRIT3 PFDN1 HCAR1 SMIM3 HOGA1 TMA16 B3GNT2 PIGW RRM1 ADGB NDUFV1 ZNF611 CCT3 EMC4 ATP1A2 CACNB2 CBX2 PF4V1 CDH15 ITCH MS4A1 GTF3C5 MTMR8 PPA1 IL13 RCE1 ANO9 ZNF701 ANKRD61 CABLES1 TOP1MT RERGL IL17REL IVNS1ABP NKX2-2 TCF23 CASTOR1 SRMS INSL3 FITM1 CHCHD5 GPX4 NKX2-3 POLR3A C11orf52 RPS25 MRPS28 CRLF1 DNAJC27 RMDN3 ZNF761 TIGAR SSBP1 SEL1L3 ECHDC2 TMBIM6 VASH2 AKAP17A TTC39C CNTNAP3C TENM2 PLIN4 DENND2D GPR87 H2BC18 ZHX3 ANO8 SKIL ZNF763 PGAM5 MYH13 TREX2 CACNB1 AK2 GSS MARCHF4 URGCP PLPP3 IGFBP2 EIF4H CANX ZNF568 EVA1C SRPK2 CHST8 CPNE4 ATOSA AFAP1 CLEC19A NIBAN3 HFE RPL7 ZSCAN23 PIWIL2 GRK5 CFAP92 CMTM2 OR7C1 SENP1 PASK FCRL2 XYLT2 GPR20 SNAI2 CHAD PTPA CD207 ZNF382 RALGPS1 CHRNA6 SPTB KCNN3 DNAAF19 UBE2S CDK5 ZNF708 TAS2R4 ZNF672 UNC5CL CD3D CD19 SRPK3 LCMT2 POLR2L ANXA9 SRM ZNF888 CLPTM1 PIGH COXFA4L2 IFT38 TLX1 TPD52L2 UBA52 SLC8A3 SRXN1 ZNF154 MTPN SERINC3 NUP160 SCYL1 TNNC2 FAT1 NPIPA7 SLCO2A1 ATAD3A BORCS6 MYH11 COQ8A DHRS2 TMEM132C TFB1M PRIMPOL ZNF570 ALG1L2 CERS1 PRG4 RHOT2 NLRP3 PPAT TDRD1 UQCRC1 GPRC5B ATP1B4 IKZF3 LAT ZNF471 CKAP5 CCDC89 PXMP2 ZNF607 ZFP14 CYP4F22 PPM1N MTUS2 AKNA HPN SKAP2 MTHFD2 SAR1B HID1 HOXA3 PHRF1 TRIM44 LRRC36 FKBP9 PNOC ZNF135 SEMA3C CYP7A1 RUVBL2 SRSF9 LAMB3 HOXA7 P4HTM HOXA6 CCDC78 RAN TCF7L2 APBB2 BCO2 CFL1 SFR1 PNMT TBL3 LYPD2 RNF181 ZSCAN18 BCAS1 PRR11 ZCCHC18 DOK7 TMEM139 SNAP91 AOX1 TNXB ADGRA1 RPLP1 TMEM156 ATP5F1B USH1C RCN1 IL5RA AMHR2 RTN3 CLSTN3 AQP12A ZNF30 SAR1A GTF2F1 GBF1 NF2 SLC22A31 HIBADH AQP12B DPP10 SERPINA9 MYOCD ZNF442 LTBP4 EFHD1 FAM187B DAPK2 NCALD IFT56 STARD4 ZNF239 FGF9 HLA-DRA CDH4 KCNT1 WASHC5 MRAP CC2D2B TNFRSF13B PURB MMP13 CCL11 DCLRE1B MFAP4 UBAP2 AKAP5 FICD CFAP61 EIF3CL RNPS1 LONRF1 PSMG1 DENND2B ARHGAP1 NCAPH2 HTR3A LBP ADAMTS17 CEP43 ACSL1 CACNA1D RINL SBF2 SEMA3G CHRNA4 NAPSA GNRH2 ATP5MC3 COA1 DNALI1 VDAC1 KBTBD13 ZNF563 BMX FAM13C ACBD5 OR2G6 FAT2 PDHX SMAD6 DAD1 GABRB3 CAPS BTBD6 CHID1 PRMT1 SYCE1 FBXL22 IL13RA1 TLDC2 RASIP1 NUDC RPL23 CCR4 UCP3 SLC38A8 SPOCK2 FCHO1 ZNF665 ITFG1 GATB RPS11 UTP23 EEF1D H1-0 NSMCE4A AMY1B H2AZ1 APOBEC2 CT45A7 KBTBD4 EIF4E SPMIP4 C19orf18 FAM91A1 COMMD9 CFAP119 PLAU MLLT10 ERI3 OR5B21 SLCO5A1 SNURF PRKCD EIF1 CENPW FAT4 MALSU1 STS PMS2 KLHL21 CSNK1G2 DNAH14 SYNPO2L RFC5 NRG4 CD59 HLCS KCNJ3 COXFA4 METTL2B TIGD5 EGLN3 EIF2S3 KISS1 SHMT2 COL6A5 POLR2C AUNIP TMEM59 NAV2 ANKDD1B RADIL NRAP ADGRF3 TRPC5 RTP3 CHRND DDIT3 PNLDC1 KCNV1 SMTNL2 GUK1 NAA30 TNS3 SND1 TRIM6 RPS26 ZNF266 CCM2 FBLIM1 HARS1 CSNK2A2 ITGA3 PPIA AMY1A WWC2 NT5DC4 MAG TINAGL1 ASIC4 PITPNB SNRPA1 AVPR2 HGH1 SLC23A1 SLC38A7 KLB SF3B2 GNA11 APLP2 CD22 PIP5K1A SART1 EDNRB MAZ PCMT1 TICRR PCDHA13 CCDC82 INPP5B ACSM3 CHCHD2 PSMB4 HOXB7 MEOX1 CHCHD4 WDR49 CEBPA SZRD1 AKIRIN1 DLK1 NEK1 SERPINE1 CBFA2T3 HAPSTR1 NOL9 LIMS2 SAP30 CCDC62 ERVFRD-1 FIG4 C20orf204 RPLP0 ACKR2 KDM2B ARHGAP4 H4C14 MRLN PLEKHG7 SLC3A2 CUEDC2 ZNF823 ZNF529 ZNF541 CCDC197 THAP10 NCMAP GTF2H4 MRFAP1 GP6 CAPSL MYH1 ABL1 YRDC CHST15 ZNF705A U2AF1 ANKRD12 DIO2 ZP3 MARVELD1 STAP1 FOS ZNF793 GNA13 C1GALT1 FAHD1 PNPLA4 ANKRD17 SPATA19 GNPDA1 CGB7 NUP42 RNF41 H4C16 RIC8A NKX6-3 CFAP69 TNNC1 RPL34 GATA2 SLC37A3 LARP1 MAGEA12 KIF24 PPP1R9A MPLKIP NRIP3 MTBP P4HA2 OPN1SW TTYH3 FXYD1 TSPAN13 PEPD IL23R ANKRD45 KRT27 CCDC47 SLC36A2 SHC2 STRAP SBK1 ALKAL2 TPRKB POFUT4 TOGARAM2 EHD4 ELOB ROBO1 EIF3I CDC45 NLRP4 SYT4 ALG1 ZNF44 TEX36 PKHD1L1 ZNF573 PIEZO1 MMP20 STARD3NL ZBTB12 PGAM1 ERFE SPX SPINDOC ACSL3 PSMB1 TRAP1 FAU LDLRAD3 SELP SQLE CAV1 STK11 PSMD4 LMAN2 THRAP3 JAK3 P2RX5 ZNF367 KLHL32 SWSAP1 HPGDS CACNG8 DNASE1 MYOC SYN2 NLGN1 ADAMTS10 LNPK SLBP SOD1 WDR73 ZNF850 ADAMTS19 STAG3 SPDYE2B GATA1 ZNF600 ARSI FGG FAM76B TFR2 MRPL32 UBLCP1 TXNL4B FAM234B CLPP MYO15B RPL23A VEGFD THADA CCR8 LHX4 TECRL AATF CCNA2 DNAJC14 YKT6 PXDC1 MYMK YAF2 ABCC10 SRA1 ARL4D BICDL1 ZNF248 RNF25 ITM2A NDFIP1 IL34 NME1-NME2 NSMCE2 CTSL DAZAP1 SEC61A2 CD79B ANLN IGSF23 MMP14 RASL11B CFAP91 CSNK2B PHYHIPL HERPUD2 SLFN12L RPS3A ABCC4 RPS21 SRP68 TNNT3 STC2 GSTCD ZDHHC15 CD99 PDE5A C22orf15 SST MRAP2 ABCB4 VMP1 TIMD4 TAC3 PSMD3 TCAF1 CACNA1I RABGAP1L NRIP2 NPY4R2 SLC35F1 TTBK1 GOLGA8A ADRA1B FNDC5 PLCZ1 OR52I2 CDKN2AIP CACNA1A ANKRD1 PSMA3 MUC3A FLNC TRIM63 DNAL1 PARP2 FBXL16 RAB3C SFRP1 LPAR4 ROGDI ATG10 FREM2 PPP1R3A HOXD4 PTPN1 TEDDM1 PSME3 MRPS25 DDX41 TMEM208 BRINP3 MBD3 REDIC1 HNRNPC TLL1 FTSJ3 SIRT1 ZNF662 SIRAL2 ATP5PF NKTR C8orf33 SESN2 LINGO4 OR2A7 SCYL3 CARMIL1 UQCC2 ZNF512 DERL1 MCF2L2 CTPS1 FRG1 GSTZ1 MLXIPL ZNF345 UHRF1 KIN ACY3 TIMM9 NOLC1 KRT10 KRT33A PGA4 ZNRD2 NOVA1 ERVMER34-1 GCSAML GPN3 TMEM229B ACTR2 SEC16B TP53TG5 KHDRBS1 VSIG2 HSD17B13 RAB9B DNAL4 UBE3C VPS13B AGER EIF3D FAM124B MFN2 IRAG1 SPATA3 GNG7 ABCA6 AMFR RPTN ZBTB17 DOLK MRGPRF RUNX1T1 RECQL4 CLTA NEURL1 IGSF9B KIRREL2 STK31 GPRASP1 SLC25A3 KASH5 CEP41 ATG13 PRMT5 SNX13 MARS1 VWCE NKAIN4 ANKRD36 ZNF136 PLSCR3 COX8A KLF14 CRACR2B ZNF618 CHST5 CXCR3 PRDM13 FOLR1 EIF2S3B RPL8 ING2 ZNF418 FRY CT45A5 OGT GJA4 IQCH USP44 ASMTL SNF8 HMGN2 MRPL52 SCFD2 YPEL1 EGR1 DNAH11 UBASH3A PPP3R1 MAP4K1 SSTR5 SLC18A2 ME3 ZNF571 PAIP2 KBTBD2 BPHL WDR37 PLCE1 ARSG JCHAIN TTLL9 OMP ADH1B PFN2 AIPL1 BIRC5 SDC1 CHURC1-FNTB SF3A2 ZNF14 KCNQ4 XKR4 EIF6 TMSB15B PFN4 ZNF205 DDX19B TMEM165 ADRM1 EWSR1 ZNF594 PHAX ZNF208 KPNB1 ZNF628 UBE2O MCM2 PSMG3 CLC ANKS4B HRNR ARSJ KCNA3 AP2A2 IPO13 IGF2BP3 ZNF577 PPP4R3C GNG14 TNNI1 EIF1AD CCDC87 INPP5A GALNT11 PABPC4 H3C2 PHLDA2 ALOX15 ZFPL1 SLC31A1 CCT4 TRIM35 HOXC11 SLC35G6 TMX2 MRPL28 RPL27A DEFB124 PLPP5 AUP1 ADGRG5 FBXL6 TAF7 TIMELESS MYH2 RAD23B UROD SUPT16H ATP2A1 GPS1 KDF1 GPR15 SLC17A9 NR5A1 PSMC5 SLC25A42 COX7A2 NOB1 EMSY FIP1L1 NPM1 SRSF6 TMEM123 NOA1 PRPS1 PUF60 KDSR RACK1 LCN10 RAB44 LIPM KCNC3 RELA CPNE1 ERICH1 CNTRL CCS STYXL2 KCNK2 ZNF799 ADH5 MRPL10 PEX14 CYCS BOD1 MSC MMP28 SACK1A NEB PROCR HOXA4 COX6A1 PRCD RPS13 H1-2 DIAPH3 CCND2 PCDHGB5 GRM6 NEIL3 FAH EEF1AKMT3 PHGDH LAMA2 NDUFS8 CCR6 HPD MTX1 ZNF564 ZNF808 SF3B4 NAA10 METTL23 ZNF582 WDR33 WASF2 MINDY3 HNRNPK STIP1 FGFBP3 TCP10L GRAP2 CEP44 HOXA13 TOMM7 TUT1 HDAC3 PSMA5 CTF1 XRCC2 ZNF528 ZC3HC1

Column: CAC2-45-433-s001.xlsx-Suppl_Table_S2-Unnamed_1
Genes (1993): C2CD5 HPD GNRH2 AHRR SNAI2 RAB9B IVNS1ABP PRCD MAGEA12 ZNF443 PIGH RPSA RPS8 RELA CCNP HNRNPK GTF2F1 PPDPFL CRLF1 ZNF527 AHI1 CTSL ANKRD1 PTCH1 TNNT3 CGB1 CLEC10A GPR63 ZFP2 PRIMPOL NLRP7 RNF25 DNAL4 YRDC HRNR ABCA9 FIG4 RCC1 SRL NDUFB10 SRPK2 PSMA1 ZNF570 PCMT1 RMDN3 GTF2H4 TRIM44 IMPDH1 PRIM2 HOXC4 PFKL BIRC3 NAT10 CXCR3 KCNS1 CNTRL GPN3 PSMB4 ATP13A4 FAH ZNF792 EDNRB RCE1 CPA1 USP44 RPL37 GRHPR MELK MPG SPMIP4 SLC8A3 NRXN3 SLC37A4 SLC8B1 ABRA FAM187B POLDIP3 PPP4R3C TANC2 RPA3 KRABD5 OAZ1 SFRP1 BCAP31 CLCA2 S1PR3 TDRD1 KIN PFN4 SNRPA1 GNG14 STAG3 CPE LETM1 CPLX1 SIGIRR ANGPTL7 SEMA4B DNAJC27 ZNF573 NSMCE3 RPL24 COASY ZNRD2 HSPA9 POMP AIPL1 CCDC195 CCNA2 KCNK2 H2BC7 FANCA ZNF593 ATP5F1B TEDDM1 LAMA2 KRT71 SNAP91 ATP1A4 SIRAL2 GRAMD1A PABPC4 SNURF PLEKHG7 STARD3NL URB1 SEMA3C PROCA1 PRKDC ME3 PDIA4 RPL4 AKAP5 FGFBP3 H2AC4 ADGB PDGFC PTBP1 FHL2 GAGE12E ARFGAP2 COL9A1 RGS13 CHAF1B GATA2 CATSPERG BLK MS4A1 FBXO8 DNAJC14 ARL13A FGGY MYDGF ZNF367 CLCN5 SNRPD2 AMHR2 TRIM54 BIRC5 FIP1L1 IL13RA1 ACKR2 RPL8 STC1 MSANTD3 TNFRSF13B CLSTN3 CCDC9 NMT1 UNC5CL MCF2L2 PLAU EIF4E ARG1 TOMM40 MAPK1IP1L NAA30 MEIS2 ZNF528 ZFP14 ZNF69 PRKCD ZNF154 MRPS25 ARRDC5 RAB44 CHCHD5 STUB1 RHOF EMSY STK11 NOLC1 CHRNB3 COXFA4 AKAP17A EIF4H ZFP28 FBXL6 WASF2 RNPS1 STRN4 PRL SH3RF1 AFF3 CD3D MRPS7 DNAH14 NUDT1 DRGX TTC39C ZNF205 NEUROG1 ZNF382 ARX SRSF6 ELOB FOS KANK4 BCO2 ZNF589 CHP1 GRK5 ZCRB1 DNALI1 MYO18B HPF1 COX6A1 TCP10L NABP2 XTBD1 CBLN1 ABHD12B DOLK ZNF596 RRM1 EIF4A3 ARMCX4 KIRREL2 ST6GALNAC1 MS4A2 SAMD8 IGF2BP3 EHD4 STPG2 RPEL1 SLC16A4 PARP2 FXYD1 TUBA1B VCX2 TREX2 CFAP69 HNRNPAB TIMD4 RARS1 ZNF727 SLC22A31 ALG5 CD22 RANGAP1 PYHIN1 CCR8 MAGEA10 TKT FRY LHX4 RASAL3 MMP14 HAPSTR1 DCX TACO1 GPR55 LARP6 ADH1B GSDMD RPS26 NOC4L L1CAM CFAP221 SLC25A51 TIMP3 ANKRD17 SLC37A3 CEACAM16 CNNM1 SOX21 TMEM132C GOLT1B CFAP418 ADGRF3 DPP10 PTPN1 REDIC1 RERGL TMEM210 LRCH4 EIF3G DDX41 EIF3D MND1 CABLES1 ATAD3B KDM2B ATP5PF HGS C11orf52 VPS25 PHAX MRPS33 TMBIM6 MLLT10 CD99 FAHD1 CLIC5 TRIM6 IFRD2 CYP2C18 MRLN ANKDD1B CRTC1 TPST1 CDC14A ZNF253 CHLSN PRSS33 FIBP CLPP BCL7B GABRB3 SLC1A7 TSSC4 KCTD13 TMX2 GLCE ZFAT H2BC13 BZW2 CACNB2 KRT10 MYOCD FITM1 OPN1SW NKTR INPP5A ZSCAN23 CERS1 CCT3 WDR33 PLEKHG1 SND1 PF4V1 HYCC1 SRXN1 SEC61G MFN2 ZNF254 SSTR1 PIP5K1B ZNF705A HMCN2 CHPF2 TCF7L2 FKBP9 ZDHHC11 ACTR2 GNG7 ADGRB3 TOGARAM2 ZNF761 CENPB PTGDR2 CANX PSMD4 MINDY3 YPEL1 SYNGR3 HUS1 HBM ZNF726 ZP3 ADRM1 GPRC5B ACSM3 TTYH3 EIF2S3 DUSP16 PUF60 DGKE ITPRIP SGTA GFI1B APOLD1 P2RY10 TRIM63 ZNF33A CCDC89 HNRNPA2B1 COL19A1 POLR3H PPP3R1 MAGEA4 OS9 ADO KLHDC10 CLPTM1 UBAP2 TUBA3E TAF7 CSDC2 PGAM1 RCN1 IL22RA2 RAPSN ZNF880 MUC13 NRIP3 CHAF1A ZNF618 CHAD PSMC3 OR5B21 ZNF582 HMGXB3 LONRF2 TMSB15B NFKBID ZNF799 TNNC2 SRPK3 MEIOSIN WNK3 LAIR2 TPD52L2 MARS1 RPS2 XYLT2 HCAR1 RABL6 SLC35G6 NR3C1 ALKAL2 RPL7 HMGN1 RPL27A LIPM RPS5 SGMS2 CCM2 RPS19 PPP1CA AURKAIP1 SNN MYOC RPTOR CEP43 CCDC62 KCNC3 SAR1A TLX1 CERS5 JAM2 SEPTIN9 IL5RA RAC1 TMEM123 TMEM63A ACTC1 REEP1 UBE2L5 TPRKB HERPUD2 ZNF99 TULP2 MYBPC2 ZNF600 HOXA13 AGFG2 UPK3A TNFRSF8 EVA1C NSUN6 PSMC5 GATA5 CBX2 MAFG PRMT5 GJA4 CCDC82 ATAD2B PTPA CFL1 ACKR1 ALKBH3 ADAMTS19 FCRL1 CCNO PXT1 PKHD1L1 POLR2C CAPSL SNX13 MRPL32 TMTC4 RSBN1 PDE10A SMAD2 SRSF9 MRPL23 ATP6V0B STC2 ZNF565 RTN3 CGB7 GSTZ1 IFNK DNAAF6 C20orf204 FBLIM1 SPATA3 VDAC1 PPP1R12B TNS3 SSTR5 H2AZ1 CDCP1 WRAP53 ABCA7 SLC9C2 TCP11L1 ZNF607 URGCP PHC2 FAF2 CYP7A1 ZNF823 H4C15 ZNF408 AK2 NRG4 RPS3A ACY3 CDHR2 PIGM ATP6V1F C4orf46 ERMAP SRP68 KCNV1 JMJD6 SNF8 ZNF534 ITM2A NLE1 IMMT ZNF850 RPS9 ZNF571 STRAP CCDC141 PCBP2 DIAPH3 KBTBD4 GOSR1 KDELR2 TCF4 TPI1 TBL3 KLHL31 GRPEL1 OR2G6 RPL23 SPRY2 SEPTIN14 UBE2B EFHD1 AUNIP DNAJB6 EIF3CL SMPD3 FLG2 WASHC5 SKIL MAN1B1 USH1C CTPS1 ZNF585A CD5 AARS1 EIF3C F10 YIF1A PJA1 ABL1 PYGL SAMM50 SMYD2 ANKRD45 NAF1 EIF1 STK31 IGSF23 MRPL30 POLD2 HOXA5 RPLP1 MPLKIP MTFP1 IL17RC ZNF681 CLC LRRN4CL CYP1A2 CDH15 POMZP3 CHRNA6 TYW2 LBP GARS1 AADAC RPS7 CADPS ATOH8 METTL17 MAP4K4 JPT2 MYB CD276 CTRC SEC61A2 PPAT MMP20 ARSG TRIM62 PA2G4 LYPD2 PNMT DCTN4 NOA1 ZNF879 JCHAIN TAS1R1 FAT2 NEURL1 H2AC19 KNDC1 APLN FKBP14 TRIM72 IL13 TXNL4B FREM2 CHCHD2 NCAPH2 UBE2E1 ATP6V1C1 SLCO5A1 DCAF12 ZNF541 OGT GNPDA1 KCNH7 CELF3 SKIDA1 NUP160 PNOC SLC14A2 THRSP HLCS TMEM128 SACK1A ASB11 HDAC3 TRPC5 DENND2D ZNF790 DCTN2 ZNF665 CFAP61 FGG IBA57 LMAN2 TTPAL ASB14 COL6A6 OTOG TPO CAND2 ITGA8 ZNF563 MYG1 CKAP5 C1orf52 PRSS54 SMIM33 ZNF43 NDUFV3 NAPSA AGBL1 NDFIP1 MRPL10 SLC38A7 CBX7 PIGW LNPK SLC38A8 MARCHF4 NAA10 UCP3 MAZ ZNF83 PLEKHB2 PIP5K1A BORCS6 NECAP1 RPL26L1 TONSL FLNC SHMT2 MAD2L1 TINAGL1 KHSRP ARHGDIG THRAP3 ITGA3 C4A ZNF568 ZFP41 SGSM3 HSPB7 TIGD5 TRAP1 ZNF383 BANF1 DMP1 ABCB4 DNAH11 CHRNA4 ZNF266 POLR2B POLR1E FBXL22 ERFL STARD4 CD19 SUPT16H DBNDD2 TMSB10 TSHR TXNRD3 TBC1D3C TECRL H1-0 KCNQ4 NOL9 C5orf15 TAX1BP1 SENP1 MBD3 IFT56 INMT TSGA10IP GPS1 S100Z ETS2 GPR108 GCSAML KLC2 LRRC45 C8orf76 PCDH9 TUBGCP2 ZNF439 TMED4 ATXN7L3B NHERF4 SCN7A HOXD4 DONSON PDE7B SPRN CACNG8 ARSI CTF1 SH3PXD2B RADIL NSMCE4A ALOX15 XRCC3 ZFPL1 RNF139 DCST1 GALE PACSIN3 TAS2R14 AP2A2 RABGGTB OBSCN CCS PXDC1 SLC49A3 IGSF9B SPDYE2B CYP4F22 UGGT1 ZC3HC1 LRIT3 PGPEP1L PAIP2 FICD MYL4 MRAP MALSU1 VIRMA GSPT2 ANO9 ATAD3A EME1 PLPP7 SPATA19 BEAN1 MTBP POU4F1 SMAD6 RABEP2 C4BPB FHIP1B CCDC78 SRD5A3 CRYZ TIMM9 RPL19 FCRL2 DDX23 ST6GALNAC6 TLDC2 CHST8 PHLDA2 PBXIP1 SPATA4 NGLY1 IDH3B ZNF675 AKIRIN1 PSMD13 SPNS3 TRNT1 ZNF594 CDCA5 SLC25A42 UBASH3A FAT4 PRR4 STAP1 SDC1 NDUFA2 CHCHD4 SERPINA9 NRL ABCC10 ATG10 ZNF606 RAP2B TMC8 KCNQ5 SCFD2 CLTA UBXN1 KBTBD2 SBK3 PRAP1 ZNF662 ZNF420 NEUROG3 PARM1 PEPD LRRC37A RPL27 KCTD10 MTX1 CINP COXFA4L2 BIN3 ZNF628 INAVA NAV2 KLHL34 MRAP2 SIK1 NAAA LGALS4 RACK1 RTP3 RAD23B FAM91A1 ZFP30 ZNF239 ASIC3 CFAP119 SLX9 ANKRD61 TESMIN COQ8A SLC25A53 ZNF512 BHLHE40 WFIKKN2 LORICRIN UBAC1 WDR37 EEF1AKMT3 KLKB1 HORMAD2 RPL23A RAD51C SLBP PPP4R4 CSTPP1 SLC35B1 IKZF2 TTC13 POGLUT2 ABCA6 MYH13 KISS1 ANKRD12 TWIST2 KDF1 LIMS2 IGFBP2 ZBTB18 FOXL1 ANKRD34A MYO5C CCDC3 ADAMTS17 GPAA1 RALGPS1 RPL9 SESN2 IQCH NSMCE2 ZNF200 SLCO2A1 TFR2 RFC3 ANKS4B ERFE ZNF738 RRM2 ATP2A1 DGUOK CHST5 EIF6 SF3B2 HOXA6 ACSBG1 GSDME GTPBP1 DAO GLB1L3 PAICS PSMG3 DKK2 VPS51 FBXL16 NCALD DRC3 ZDHHC15 KLHL21 NRAP RPL32 CHRND COMMD9 ING2 CACNA1D PNLDC1 KASH5 GRM8 DHODH VPS13B GOLGA8A CREB3 NKAIN4 INSL3 FOSL1 NPLOC4 GPR87 BRINP3 PHRF1 B3GNT2 APELA RAB3C PRR32 GNA13 ZNF208 DNAAF19 YAF2 DLK1 DCAF12L2 CAST GANAB DCLRE1B DEFB124 NEIL3 RASGEF1C MMP15 SYT4 MYOZ1 KCNA7 KCNJ15 KLHL32 CPNE4 ZNF345 TCAF1 SCYL1 PLPP5 ANAPC11 DRAP1 ZNF763 SSBP1 METTL2A ACBD5 TMEM229B HMGN2 BCAS1 CYP4B1 ADM ZNF107 OR51E1 ZNF44 GJA3 RHEB IER3 STAM CTAGE8 ATG13 NOVA1 EWSR1 KLHL8 DESI1 KCNH8 ARSJ ATP1B1 C12orf43 SMIM3 GLYR1 AKR1B1 NRIP2 HID1 CSNK1G2 CAPS NEB NPIPA7 MASP1 XKR6 SCD CMTM2 CACNA1A SLC18A2 DOK7 STAMBP CDH26 HPN LONP1 CEBPA MRPL52 GALNT11 RCC1L KRT33A CENPU OMP CYCS CCL24 UBQLN2 U2AF1 TENM2 FAM110D HOXC11 MAG RNF26 CDO1 MFAP1 DNAAF9 UBA52 PMEPA1 SEMA3G GNAT3 EIF3H IFT38 CUEDC2 KLF14 MTUS2 TFB1M KRT27 HOXB7 S100A1 DPAGT1 RSPH4A DNAL1 DECR1 RRP1B TMEM139 ZNF101 H3C2 NENF LINGO4 SAP30 CCDC47 GZF1 ZNF808 FAU ATXN10 PNPO HTATIP2 ZMYND11 SF1 ZNF282 AUP1 AOX1 SLC23A1 NUP58 HCLS1 ZBTB12 RGS17 MCRS1 TAMM41 STIP1 GBF1 RPL18 SLC35F1 GADD45B MTPN MEOX1 STRBP POLR2L KCNJ3 PSMA5 INHBA SHARPIN CT45A5 CC2D2B CDH4 KCNJ2 ZFP69 RASIP1 ZNF493 SST NOP56 VAMP1 TUT1 P4HA2 ATP5F1E DMD DDX56 CSNK2A2 P2RX5 IRAG1 MYO15B WWC2 VWCE KPNB1 TEF GATA4 MYMK ASPNAT KDSR PRKCQ SRMS PRDM13 SCLY RWDD2B HSPA6 EEF1D RBM12 ZBTB17 IGSF8 INHBC COPS6 PRADC1 PGK1 GJA1 ZNF610 GFRA3 ITCH PRR11 ZNF583 CCR4 CACNA1I BCL2L15 ZNF701 RFNG ZFP82 PLIN4 LAMC3 ZHX3 DGAT1 ATAD2 MMP28 REV3L CRLF2 CEP41 CEBPB INTS9 ADGRA1 DHRS2 RBM22 SCN4A VMP1 DEMA1 CTAGE4 EEF2 MAP4K1 TTBK1 RABGAP1L SLC25A3 STYXL1 ADH5 MUC3A KCNA3 FGFBP2 MZT1 CCL11 NKX2-2 FNDC5 EIF5 PGAM5 UBE2O LRRC59 NTRK1 BMP15 C1QTNF12 TGFBI ATF4 MRPL17 RADX ZNF506 CDK3 ANLN PPP1R3A LMO1 BPHL SKAP2 TIGAR GNPTG VEGFD NICOL1 OGDH TRAF4 FAM124B BHLHE22 TBL1Y HNRNPC ADAM17 WDR73 MARVELD1 CLMN PROCR PRG4 PPP1R9A NOX5 RPS21 ZNF66 NFATC1 COX7A2 HIBADH ZNF708 PFN2 PYROXD1 EMC4 FAT1 BOP1 DCTD MSC CPAMD8 EPC1 PFDN1 CFAP91 SLC36A2 B3GALT1 ADRA1B UGT1A3 ADGRG5 OCIAD2 RNF181 ZNF611 TLL1 OR7C1 ASTN1 IGFL2 ZNF132 PSMA3 SCYL3 MLYCD MATN2 STS SHC2 PMS2 CACNG1 H2AC8 SEL1L3 PRKD3 LYG1 INTS13 GRINA H2AC15 NKX6-3 PPP1R8 UBE2S CDKN2AIP NDUFS8 R3HDM4 RPS15 ZNF736 APOBEC2 FOXI2 EIF3E CCDC191 EPC2 EGR1 CYTH3 HPS6 RNH1 GOLGA6L4 C8orf33 ALG1L2 BOD1 SLC31A1 APLP2 EIF3I ZNF846 CNTNAP1 COQ8B CCDC88B PRPS1 ANKRD36 ANO8 C22orf15 XIRP2 SERPINI2 ZNF285 TRIM50 PPP1R14A NUP205 FASTKD4 HARS1 GSS MANBAL GET3 ZNF558 CPNE1 NOS1 TAF10 PTPN5 FUT6 FGF9 MYO3A LDOC1 MYH11 ZCCHC18 ATP1B4 MRPL12 UNC13A TCF23 PLEC PIK3C2B NOC2L RFESD C1orf167 KDM2A SERPINE1 PDE6B GNA11 RBM27 RNF41 MCM2 HHATL INSRR SYN2 MRPL35 PLA2G2D SSH3 ZNF540 NCMAP HSD17B13 EIF4EBP3 PURB NEK1 CBFA2T3 GJA5 AATF IRX1 SLC3A2 COL6A5 CTC1 RPTN PSMB2 BEND6 ZNF160 XKR4 LTC4S GPRASP1 ADAT2 CCNI P3H1 SLC17A9 WDR45B RBP5 FCHO1 NT5DC4 PHB1 CCDC87 SFR1 DDIT3 EGLN3 SOX9 DCAF10 UQCRQ IL23R CCND2 WDR49 ZNF672 NTAQ1 HSPB3 TEX36 ZNF135 RRAGB PMP2 TWIST1 NUBP2 H2AC14 CMTM7 TMA16 RFC5 GUK1 PET100 TNFRSF18 RPS14 LCE2D CCDC197 NPM1 ZNF831 EIF3B ENTREP1 LTBP4 SLCO1C1 JAK3 RSPH6A ZNF429 TSPAN13 AKNA TMEM208 XRCC2 SLAIN1 TBC1D16 IP6K3 HLF NDUFB6 TMEM192 THADA MTHFD2 DIO2 MT1X SCN5A TRIM35 PIWIL2 SBF2 IFNGR2 APRT TIMELESS SEC16B HOXA3 HOXA1 PPA1 ERICH1 LRRC36 RPLP2 PNPLA4 PELO ATP1A2 KHDRBS1 P4HTM ROBO1 CHST15 BTBD6 PAFAH1B2 CCT4 SLC38A11 LRFN4 MTSS1 PRPF40B EIF2S3B PDHX KCNQ2 ZSCAN18 TNNC1 DUSP1 AFAP1 ZNF347 ATP5MJ COPZ1 AQP12A RPL38 ACAP1 PPIA TRAPPC5 PSMB1 KRTCAP2 RPS19BP1 CCR6 KCTD7 SYCE1 PTH2R CTNND2 IL17REL DNASE1 LAT PDE5A TMEM165 ABCF2 MRPS28 SRSF1 KIF24 TGFBR3 PLCE1 ASB12 TICRR CASTOR1 PPP3CA MYH2 CHST7 MRPL11 SOD1 TAC3 MYPN NDRG1 NLRP3 PSMG1 NR2F2 DYNLL2 PIP4P2 CRACR2B CLEC19A TTYH1 VSIG2 ZSCAN12 ITIH1 POLR1D PTGER3 PTCH2 ZNF442 NLGN1 C1QTNF7 MTMR8 LIPT2 YKT6 ZDHHC4 EIF5A POLR2E C1GALT1 EIF2AK1 DBNL KCNN3 NFE2L1 CFAP92 LEFTY2 H1-2 LCMT2 MEPE ARHGAP4 PSME3 MIEF1 NUDC ACSL1 LGI4 FOLR1 BAIAP3 IMMP1L PCDHGB5 DENND2B ETF1 SQLE ATP2A3 GAR1 SPECC1 ZFP3 H4C14 RTF2 DLGAP1 CLEC18A RNASEH2C WDR91 SLC25A29 ANKRD53 MMP13 BCO1 AQP12B CT45A6 ZNF888 ALG1 OR2A7 RIN1 RPL34 KIAA1191 HSPB6 CD59 CT45A7 CACNB1 PNPLA7 ICA1L MYH4 USP42 GPX4 PHYHIPL GPANK1 GRIN1 TCOF1 ZNF418 TRA2A HFE EIF3K NR5A1 UPK1B ACD ZNF564 HPGDS CACNG6 ATOSA GCGR TMOD4 PHPT1 PEX14 ATP5MC3 NDUFS7 LPAR4 IKZF3 EBAG9 SAR1B BATF C4B ERI3 CT45A3 ADAMTS10 OR52I2 HOXA4 CFAP97 CD79A CT45A2 WEE1 EIF2AK4 ANKRD40 PPP2CA GPR20 SGCA ANXA9 TMEM134 RPS25 TMED9 SELENOM VIT SWSAP1 RINL CAMK2N1 EAPP RNF40 CARMIL1 PGLYRP2 ZNF30 ZNF557 KCNAB1 TMEM156 TNNI1 FMC1 RRP1 MYF5 GATB VASH2 NUP210 NME7 NDUFB11 PCDHA13 LDHB TRABD2B IRF4 DGAT2 LZTFL1 ATP23 TOMM7 PCARE FAM76B CDK5 NTMT1 PLAAT3 NIBAN3 TCERG1 GATA1 ARL4D MSH4 SPTB KCNJ11 IPO13 METTL26 CACUL1 SIGLEC6 TXN2 AVPR2 DTL CCT8 PBX4 ZNF486 UTP23 ANKRD63 PLSCR3 UQCC2 NLRC3 ZDHHC16 ZNF14 SART1 UBE3C ZNF615 HOXA11 UBXN6 UQCRC1 GRAP2 POLR3A PXMP2 CAV1 C19orf18 RUNX1T1 CTAG1A PARP15 POFUT4 RBFOX1 TP53TG5 ASMTL MLXIPL NOB1 ABCC4 RRP36 ZNF471 SLC25A17 HTR3A SF3A2 AGA FOXP3 PPM1N GABRG1 ZAP70 ZNF248 SEPTIN1 TPM3 SEZ6L LMX1B EIF1B EIF3F HMGB2 RGN AKIP1 BLVRA RIC8A RAN SELP TFDP1 SCAMP4 NUP98 SOX18 DDX19B YWHAQ ST6GALNAC4 SYTL4 DCBLD1 PGA4 BICDL1 HS6ST2 SPINDOC LRRC34 SBK1 FCER1A GARRE1 AMPD1 SRM CLEC17A CGB8 CELF1 ALDOA CARMIL2 METTL23 PLPP3 NKX2-3 RPS11 CENPW GSTCD CD79B AZIN1 RASL11B AMY1B HOXA7 TRAPPC11 LECT2 RNF126 PALM UHRF1 KBTBD13 RHOT2 SYNPO2L ENO1 SERTAD2 NUP210L INPP5B SHCBP1 PSMA7 GAPDH BAD HYOU1 PCDHA8 RPL13 HOGA1 CENPH ZNF525 RUVBL2 LCN10 ZNF75D PIEZO1 ZNF793 LARP1 ANKUB1 FAM13C UROD ARHGAP11A CDC6 ZNF569 TNXB ZNF709 CFAP46 ACSL3 UBTD1 PHGDH AWAT1 PASK CDC45 KLB DDIT4 ECHDC2 CRBN SAMD10 NLRP4 HAX1 GP5 RECQL4 IL34 CCDC184 MRPS34 MAP2K1 COA1 YWHAG SPOCK2 BACE1 MFAP4 TAS2R4 TTLL9 ARL5C EIF1AD SPX SZRD1 CD207 CHID1 TMEM243 METTL2B PNP DAD1 ZNRF2 SLC25A22 NUDCD3 PENK FGF18 ZNF737 FKBP3 AADACL2 SLC25A44 FOXC2 MPHOSPH8 MTHFD1 VIPR2 HAND2 CNTNAP3C SUV39H1 PYCR3 HGH1 IGFLR1 MYH1 RPS13 PTX3 MAK SLC9B1 COX8A NCAPG2 MCTS1 RHOC IRS1 SMIM10 ASAP2 NME1 OMG MRGPRF TOP1MT PGAM2 DCTN1 ZNF136 SRA1 SIRT1 AGER GPR15 UQCR11 OCIAD1 UBLCP1 YBEY FAM184A GRM6 H2BC18 AMFR B4GAT1 RPS10 ARHGAP1 CA3 SLC44A3 ERH SERINC3 LONRF1 PTK2 ROGDI ZNF577 ST6GAL1 PSMD3 RPL22L1 CCNE2 LDB3 MRPL13 PRKAG1 MARCKS FGF13 AMY1A RPLP0 DERL1 CHCHD3 FRG1 NF2 CCNQ SMTNL2 ZNF529 DAPK2 ANP32B NDUFV1 CTNNA3 MRPL28 PRMT1 SPNS2 MRFAP1 GFER ZNF91 OR2T8 CSNK1A1 CFD RNF216 LAMB3 EGFR THAP10 TMEM59 APBB2 PITPNB SNRPB MRPL22 GP6 BMX DDX54 KLHL30 SLFN12L GTF3C5 TEX15 CSNK2B PLCZ1 NPY4R2 NUP42 DAZAP1 LDLRAD3 FAM234B PFKFB4 KCNT1 ITFG1 FTSJ3 DKC1 ASIC4 CEP44 HIF3A SF3B4
